Source: Rummagene, which extracts columns of genes from supplementary tables. Genes are given as human symbols even where the study used another organism, and not in the table's order.

Genes (6): CRNN, LCE1D, LCE3C, SPRR1B, SPRR2B, SPRR2D
Column: main.nxml--SNP
Caption: [3], [4], [5]], have significant regulatory potential (Table 4) and influence gene expression level (**Table 5**)  The cis-eQTL values of the 4 SNPs of the FLG gene in skin (according to Genotype-Tissue Expression (GTEx) (http://www.gtexportal.org/))FLGGCRNNCFLG-AS1SPRR1BT

Paper: PMC7047013
